Paper: PMC7241832 (part 2 of 3)
Source: Rummagene, which extracts columns of genes from supplementary tables. Genes are given as human symbols even where the study used another organism, and not in the table's order.

Column: pgen.1008786.s008.xlsx-Sheet1-Gene
Caption: **S4**  Significant ASE genes in M1 macrophage samples.We detected 2,489 significant ASE genes (FDR adjusted P < 0.05).(XLSX)  Click here for additional data file
Genes (2417): A4GALT, AAGAB, AAK1, AARS2, ABCA1, ABCC4, ABCD4, ABCF2, ABHD12, ABHD17C, ABI1, ABL2, ACAA1, ACAP2, ACHE, ACIN1, ACOT7, ACOX1, ACP1, ACP5, ACSL3, ACSS2, ACTB, ACTG1, ACTN1, ACTN4, ACTR2, ACTR3, ADA, ADAM10, ADAM8, ADAMTS14, ADAMTSL4, ADAP1, ADAR, ADAT1, ADCY3, ADCY7, ADD1, ADH5, ADI1, ADIPOR1, ADNP, ADORA2A, ADPGK, AFF4, AGAP3, AGFG1, AGGF1, AGK, AGPAT2, AGTPBP1, AGTRAP, AHSA1, AIFM2, AIM2, AIMP2, AK2, AK3, AKAP13, AKNA, AKR1B1, AKT2, ALAS1, ALCAM, ALDH3A2, ALDH9A1, ALG2, ALPK1, ALYREF, AMFR, AMZ2, ANAPC1, ANAPC16, ANGEL2, ANKRD1, ANKRD10, ANKRD11, ANKRD13A, ANKRD17, ANKRD22, ANKRD52, ANP32A, ANP32E, ANTXR2, ANXA11, ANXA2, ANXA4, ANXA5, ANXA6, ANXA7, AOAH, AP1B1, AP1G2, AP1M1, AP2B1, AP3B1, AP3D1, AP4B1, AP4S1, APBA1, APIP, APLP2, APOBEC3A, APOL3, APOL4, APPBP2, APRT, APTX, AQR, ARAP1, ARCN1, ARF3, ARF4, ARFGAP2, ARFGEF1, ARHGAP12, ARHGAP21, ARHGAP27, ARHGAP5, ARHGAP9, ARHGDIB, ARHGEF2, ARID4B, ARIH2, ARL16, ARL2BP, ARL4C, ARL5A, ARL5B, ARL6IP1, ARMC10, ARNT, ARPC2, ARPC5L, ARPIN, ARPP19, ARRB1, ARRDC3, ARSA, ASAP1, ASB6, ASB8, ASCC3, ASPH, ATF3, ATF5, ATF6, ATF6B, ATG13, ATG4B, ATG9A, ATM, ATMIN, ATN1, ATP10A, ATP11B, ATP13A1, ATP13A2, ATP13A3, ATP1B3, ATP2A2, ATP2A3, ATP5MJ, ATP5PF, ATP5PO, ATP6V0A2, ATP6V0B, ATP6V0C, ATP6V0D1, ATP6V1B2, ATP6V1H, ATP8B4, ATR, ATRAID, ATXN2L, ATXN7L3, AURKA, AURKAIP1, AVEN, B3GALNT2, B3GNT2, B4GALT1, B4GALT4, B4GALT5, BABAM1, BACH1, BAG6, BAK1, BASP1, BATF3, BAX, BAZ1A, BAZ1B, BAZ2A, BBS2, BCAP29, BCAS2, BCAT1, BCL2A1, BCL3, BCL9L, BHLHE40, BID, BIN1, BIN2, BIRC3, BLCAP, BLNK, BLOC1S2, BLTP2, BLVRA, BMF, BMP2K, BMPR2, BNIP3, BNIP3L, BOLA2-SMG1P6, BORCS8, BPNT2, BPTF, BRAP, BRD8, BRD9, BRIP1, BRK1, BRMS1, BROX, BSG, BTBD1, BTBD10, BTF3, BTN3A3, C11orf68, C14orf119, C17orf67, C1GALT1, C1QB, C1R, C1RL, C1S, C2, C22orf39, C2CD5, C3, C5orf15, C6orf47, C6orf89, C9orf72, C9orf78, CA12, CACUL1, CADM1, CALCOCO1, CALCOCO2, CALHM2, CALHM6, CALM3, CAMK1, CAMK2A, CANT1, CANX, CAP1, CAPN1, CAPN2, CAPNS1, CAPZA1, CAPZA2, CARD16, CARM1, CARS1, CARS2, CASP1, CASP3, CASP4, CASP6, CASP8, CBLN3, CBX1, CBX3, CBX4, CBX5, CBX6, CCAR2, CCDC125, CCDC186, CCDC25, CCDC32, CCDC47, CCDC69, CCDC82, CCDC88A, CCL18, CCL2, CCL22, CCL23, CCL4, CCL7, CCM2, CCNA1, CCNC, CCND3, CCNG1, CCNH, CCNL1, CCNL2, CCNYL1, CCR7, CCSAP, CCT2, CCT3, CCT5, CCT7, CCT8, CCZ1, CD14, CD151, CD163, CD164, CD2, CD247, CD2BP2, CD300C, CD40, CD44, CD48, CD59, CD68, CD69, CD7, CD70, CD80, CD84, CD86, CD8A, CDC25B, CDC26, CDC27, CDC37, CDC40, CDC42EP1, CDC42SE1, CDC50A, CDC5L, CDIPT, CDK11A, CDK17, CDK5, CDK5RAP2, CDK9, CDKL1, CDKN1A, CDKN1B, CDKN2D, CDV3, CEACAM1, CEBPA, CEBPZ, CELF1, CEMIP2, CENPT, CEP19, CEP20, CEP350, CERS2, CERS5, CES1, CFDP1, CFL1, CGAS, CGGBP1, CHCHD10, CHCHD3, CHD1, CHD2, CHD4, CHFR, CHID1, CHLSN, CHMP1A, CHMP2A, CHMP2B, CHP1, CHSY1, CHTF8, CIDEB, CIITA, CISH, CITED4, CIZ1, CKAP4, CKAP5, CKB, CKS2, CLASP1, CLCC1, CLDN7, CLEC2D, CLEC5A, CLEC7A, CLIC1, CLIC4, CLINT1, CLIP1, CLK1, CLMN, CLN3, CLPTM1L, CLPX, CLSTN1, CLTA, CLTB, CLTC, CMIP, CMPK2, CMTM3, CMTM6, CMTR1, CNBP, CNDP2, CNNM4, CNOT1, CNOT12, CNOT2, CNOT4, CNOT6L, CNOT7, CNP, CNST, COA1, COG3, COL1A1, COL23A1, COL5A3, COL6A1, COL9A2, COMMD2, COMMD5, COP1, COPA, COPE, COPG1, COPS2, COPS7A, COQ2, CORO1B, CORO1C, COX11, COX18, COX5A, COX6C, CPD, CPEB4, CPNE1, CPNE8, CPOX, CPPED1, CPSF2, CPSF7, CPT1A, CPT1B, CPT2, CPVL, CRBN, CREBL2, CREBRF, CREG1, CRTC2, CRYZ, CSDE1, CSF1, CSF1R, CSF2RB, CSNK1D, CSNK1G1, CSNK2A1, CSNK2A2, CSRP1, CSTF2T, CTDNEP1, CTNNA1, CTNNBL1, CTNND1, CTSK, CTSL, CTTN, CUL2, CWF19L1, CXCL12, CXCL13, CXCL2, CXCL8, CXXC1, CYBC1, CYCS, CYLD, CYP27B1, CYP51A1, CYRIA, CYTH1, CYTH2, CYTH4, CYTIP, CZIB, DAGLB, DAPK1, DARS1, DAXX, DAZAP2, DCAF11, DCAF16, DCAF5, DCAF6, DCAF8, DCUN1D1, DCUN1D3, DCUN1D5, DCXR, DDB1, DDX41, DDX56, DDX59, DDX6, DECR1, DEDD2, DEGS1, DENND1B, DENND1C, DENND2D, DENND4B, DENND6A, DERL2, DESI1, DGAT1, DHRS1, DHRS3, DHRS7, DHX15, DHX29, DHX36, DHX37, DHX40, DHX58, DHX8, DICER1, DIMT1, DIP2B, DLAT, DLGAP4, DMAC2, DMXL1, DMXL2, DNAJB1, DNAJB14, DNAJB6, DNAJC1, DNAJC11, DNAJC14, DNAJC17, DNAJC2, DNAJC7, DNAJC9, DNPEP, DOCK10, DOCK7, DOK2, DPAGT1, DPH3, DPP4, DPP7, DPP9, DPYD, DPYSL2, DR1, DRAM1, DROSHA, DSC2, DSE, DSN1, DTX2, DTYMK, DUS1L, DUSP1, DUSP10, DUSP11, DUSP16, DUSP5, DUSP6, DVL2, DVL3, DYNC1LI2, DYRK1A, E2F1, EAPP, EBI3, EBNA1BP2, ECE1, ECH1, ECHS1, ECI1, ECM1, ECPAS, EDEM1, EDEM3, EEF1D, EEF2, EEF2K, EFL1, EFR3A, EFTUD2, EGLN1, EGLN2, EGR2, EHD4, EHMT2, EID2, EIF2AK1, EIF2AK2, EIF2B1, EIF2B3, EIF3A, EIF3G, EIF3I, EIF4A1, EIF4E2, EIF4E3, EIF4EBP2, EIF4G2, EIF4G3, EIF4H, EIF5A, EIF5B, EIPR1, ELAC2, ELAVL1, ELF1, ELL, ELL2, ELOA, ELOF1, ELOVL1, ELOVL5, EMC3, EMC9, EMILIN1, EMILIN2, EML3, EML4, EMP1, ENDOD1, ENG, ENPP2, ENSA, ENTPD5, ENTR1, EOGT, EPB41L2, EPB41L3, EPC1, EPOP, EPRS1, EPSTI1, ERAP2, EREG, ERGIC1, ERGIC2, ERGIC3, ERICH1, ERLIN1, ERO1B, ESCO1, ESYT1, ESYT2, ETFA, ETS1, ETV6, ETV7, EVI2A, EVI5, EWSR1, EXOC2, EXOC7, EXOSC10, EXOSC3, EXT2, EXTL2, EZH2, EZR, FAAP20, FAF2, FAM107B, FAM120AOS, FAM135A, FAM177A1, FAM219B, FAM222B, FAM3C, FAM8A1, FAM91A1, FARSA, FAS, FASTKD1, FASTKD3, FASTKD4, FBXL12, FBXL3, FBXL5, FBXO10, FBXO33, FBXO5, FBXO6, FBXO8, FBXW2, FBXW5, FCER1G, FCGR2A, FCGRT, FCHSD1, FCN1, FDX1, FECH, FEM1C, FERMT2, FERMT3, FGD2, FGD6, FGFR1, FGL2, FHIP1B, FIS1, FKBP11, FKBP15, FLI1, FLII, FLOT1, FMNL2, FNBP4, FNIP1, FNIP2, FNTA, FOXO3, FOXP1, FRA10AC1, FRMD4A, FSCN1, FTH1, FTL, FTSJ3, FUCA2, FUS, FXR2, FXYD6, FYTTD1, G3BP2, GAA, GAB2, GABARAPL1, GABPB1, GALC, GALNS, GALNT2, GATD1, GATD3, GBA1, GBF1, GBP5, GCC2, GCH1, GCLC, GCLM, GCN1, GDE1, GDI2, GDPD5, GFM2, GFPT1, GGA2, GGCX, GGH, GGT1, GGT7, GIMAP2, GIMAP4, GIMAP6, GIMAP8, GINM1, GIPC1, GIT1, GIT2, GJA4, GJB2, GLG1, GLO1, GLS, GLT8D1, GLUD1, GLUL, GLYR1, GNA12, GNAI3, GNAQ, GNB2, GNE, GNL1, GNPTAB, GOLGA2, GOLGA3, GOLGA7, GOLGA8A, GOLGB1, GOLM1, GOLPH3, GOLT1B, GON4L, GOPC, GORASP2, GOT2, GPATCH4, GPBP1, GPBP1L1, GPCPD1, GPNMB, GPR107, GPR137B, GPR141, GPR183, GPS2, GPSM3, GRAMD1A, GRIN3A, GRK2, GRK3, GRN, GSDMD, GSDME, GSK3A, GSTP1, GTF2E2, GTF2H1, GTF3C3, GTPBP1, GUCD1, GUK1, GYS1, H1-0, H1-10, H2AC6, H2AJ, H2AZ2, H2BC5, H6PD, HACD2, HACD4, HADHA, HADHB, HAGH, HARS1, HAVCR2, HAX1, HBEGF, HCAR2, HCAR3, HCFC1R1, HCLS1, HDAC5, HDAC7, HDGF, HDHD3, HDLBP, HEBP2, HELZ2, HERPUD2, HES4, HEXA, HEXIM1, HIBADH, HIF1A, HIGD1A, HINT1, HIRA, HIVEP2, HJURP, HK1, HK2, HK3, HLA-A, HLA-DMA, HLA-DOB, HLA-G, HMGN1, HMGN2, HMGN3, HMGN4, HNRNPA0, HNRNPA2B1, HNRNPC, HNRNPDL, HNRNPH3, HNRNPLL, HNRNPM, HNRNPR, HNRNPUL1, HOMER3, HPS4, HPS5, HPSE, HSD17B12, HSD3B7, HSH2D, HSP90AA1, HSPA1B, HSPA5, HSPA9, HUS1, HYI, HYOU1, IARS1, IARS2, IBTK, ICAM1, ICAM3, IDH1, IDH2, IDH3A, IDH3B, IDO2, IER2, IER5, IFFO1, IFI30, IFI35, IFI44L, IFIH1, IFIT1, IFIT3, IFIT5, IFITM10, IFITM2, IFNAR2, IFRD1, IGF2R, IGFBP3, IGSF8, IKBIP, IKBKB, IL10, IL10RA, IL10RB, IL12RB1, IL15RA, IL18, IL18BP, IL1B, IL2RA, IL2RB, IL4I1, IL4R, IMMT, IMPA1, INF2, INHBA, INIP, INSIG1, INTS1, INTS12, INTS13, INTS5, INTS6, IPO7, IPPK, IQCB1, IQGAP1, IQGAP2, IRF1, IRF2BP2, IRF3, IRF5, ISG20, ISG20L2, ISOC2, IST1, ISY1, ITFG1, ITGA5, ITGAM, ITGAV, ITGAX, ITGB1, ITGB5, ITGB8, ITPRIP, ITSN2, JAK1, JAK3, JMJD1C, JOSD1, JUN, JUNB, KAT6A, KAT8, KCNAB2, KCNE1, KCNMA1, KCNMB1, KCNN4, KCTD10, KCTD5, KCTD9, KDELR1, KDELR2, KDM2A, KDM2B, KDM5A, KDM7A, KDSR, KHNYN, KIAA0930, KIAA1143, KIF1B, KIF5B, KIFAP3, KIFBP, KLF10, KLF4, KLHDC10, KLHDC3, KLK10, KMT2E, KMT5B, KPNA2, KPNA3, KPNA4, KRAS, KRCC1, KRI1, KRIT1, KTN1, KYNU, L3HYPDH, LAD1, LAG3, LAIR1, LAMB3, LAMTOR1, LAMTOR5, LAPTM4A, LARP4B, LARP7, LARS1, LASP1, LATS1, LBR, LCP1, LDB3, LEPROTL1, LGALS2, LGALS3, LGALS3BP, LGALS9, LGMN, LIG4, LILRA5, LILRB1, LILRB2, LILRB4, LIMD2, LITAF, LMAN1, LMAN2, LMAN2L, LMBR1, LMBR1L, LMNB2, LMO2, LMO4, LNPK, LONP1, LPAR1, LPCAT3, LPGAT1, LPXN, LRP10, LRPAP1, LRPPRC, LRRC38, LRRC47, LRRC59, LRRFIP1, LRRFIP2, LRRK2, LSM14A, LSM2, LSM4, LSM8, LSP1, LSS, LST1, LUZP1, LXN, LY75, LYPLA2, LYRM2, LYSMD2, LZTS2, MACF1, MACROH2A1, MAF1, MAFG, MAGOH, MAN2A1, MAN2B1, MAP1LC3A, MAP3K11, MAP3K14, MAP3K2, MAP3K5, MAP3K8, MAP4K2, MAP4K4, MAPK1, MAPK11, MAPK14, MAPK1IP1L, MAPK3, MAPKAP1, MAPKAPK2, MAPRE1, MARCHF7, MARCHF9, MARCKSL1, MARF1, MASTL, MATR3, MAVS, MAZ, MB21D2, MBD2, MBIP, MBOAT7, MCCC2, MCFD2, MCL1, MCM3AP, MCM6, MCM7, MCOLN2, MCRIP1, MCRS1, MCTP1, MCUB, MCUR1, MDM4, ME2, MEA1, MED1, MED10, MED13, MED18, MED27, MED29, MED4, MEF2A, MEF2D, MEFV, METAP2, METRNL, METTL1, METTL3, MFHAS1, MFNG, MFSD1, MFSD12, MFSD6, MGAT1, MGST1, MIA3, MIER1, MIMS2, MITD1, MKKS, MKLN1, MKNK1, MLEC, MLF2, MLLT6, MMAA, MMADHC, MMP24OS, MNT, MOB1A, MOB1B, MOCS2, MORC3, MOV10, MPC1, MPC2, MPDU1, MPEG1, MPZL1, MRAS, MRE11, MRM2, MRPL11, MRPL14, MRPL17, MRPL18, MRPL27, MRPL28, MRPL3, MRPL30, MRPL34, MRPL38, MRPL39, MRPL4, MRPL49, MRPL50, MRPL51, MRPL53, MRPL55, MRPS27, MRPS33, MRPS35, MRPS7, MRTO4, MS4A7, MSC, MSL2, MSRB1, MT1A, MT1G, MTCH1, MTDH, MTF1, MTIF2, MTIF3, MTMR6, MTOR, MTR, MUC1, MUL1, MX1, MX2, MYDGF, MYH11, MYH9, MYO10, MYO18A, MYO1C, MYO1E, MYO1F, MYO5A, MYO9B, MYOF, MZT1, MZT2A, N4BP2L1, N4BP2L2, NAA25, NAA38, NAA50, NAA60, NAB1, NABP1, NACA, NADK, NAE1, NAGA, NAP1L1, NAPA, NAPRT, NARS1, NBPF1, NBPF10, NBPF15, NBR1, NCAPG2, NCBP2, NCF2, NCK2, NCOA1, NCOA2, NCOA4, NCOA5, NCOR1, NCOR2, NDRG1, NDRG3, NDUFA10, NDUFA13, NDUFA9, NDUFB7, NDUFC2, NDUFS1, NDUFS2, NECAP2, NEK7, NELFA, NEMF, NEMP1, NENF, NEU1, NFATC2IP, NFE2L2, NFKB2, NFKBIA, NFKBIE, NFS1, NGRN, NHLRC3, NIBAN2, NICN1, NINJ1, NINJ2, NIPA1, NIPAL2, NKIRAS2, NKTR, NLRC5, NMB, NMD3, NMI, NMRK1, NOC3L, NOD2, NOL10, NOL8, NOL9, NOSIP, NPC1, NPEPPS, NPHP3, NPIPB3, NPL, NPLOC4, NQO2, NR3C1, NR4A3, NRAS, NRBP1, NRDC, NRIP3, NRP2, NSD3, NSL1, NSMAF, NT5C2, NTAN1, NUB1, NUCB1, NUCKS1, NUDCD1, NUDCD3, NUDT14, NUDT21, NUFIP2, NUP160, NUP210, NUP214, NUP43, NUP54, NUP62, NUP88, NUP98, NXF1, OARD1, OAS2, OASL, OAZ1, OAZ2, ODC1, OGDH, OGFRL1, OLA1, OPTN, ORAI1, ORAI2, ORMDL1, ORMDL3, OS9, OSBPL1A, OSBPL9, OSCAR, OSER1, OSGIN2, OSTM1, OTUD4, P2RX4, P4HB, PABPC1, PACS1, PACSIN2, PAF1, PAFAH1B1, PAFAH1B2, PAICS, PAIP1, PAK1, PANK3, PANX1, PAPOLA, PARG, PARN, PARP1, PARP12, PARP4, PARP9, PATL1, PAX8, PBRM1, PBX2, PBXIP1, PCBP2, PCED1A, PCNP, PCNX1, PCSK7, PCTP, PCYT1A, PDCD1, PDCD1LG2, PDCD4, PDCD6IP, PDCD7, PDE4B, PDE7A, PDGFB, PDIA4, PDPN, PDS5B, PDXDC1, PDXK, PEA15, PEBP1, PECR, PEF1, PELP1, PEPD, PES1, PEX19, PFDN1, PFDN5, PFKL, PGAM5, PGAP6, PGD, PGGT1B, PHACTR4, PHAF1, PHAX, PHC3, PHF1, PHF10, PHF12, PHF19, PHIP, PHLDA3, PHYH, PI4K2B, PIEZO1, PIGS, PIGT, PIH1D1, PIK3AP1, PIK3CB, PIK3CG, PIK3IP1, PIK3R1, PIM1, PITPNA, PLA2G4C, PLA2G7, PLAA, PLAAT3, PLAC8, PLAGL1, PLBD2, PLD1, PLEKHA7, PLEKHF2, PLEKHM1, PLEKHM2, PLGRKT, PLIN3, PLK3, PLOD1, PLPP3, PLRG1, PLTP, PLXNB2, PLXND1, PMAIP1, PMEPA1, PMP22, PMVK, PNISR, PNPLA8, PNPT1, PNRC1, POGLUT1, POGLUT3, POGZ, POLDIP3, POLE3, POLG, POLR1F, POLR2E, POLR2J, POLR2J3, POLR2L, POM121, POM121C, POP7, PPA2, PPIB, PPIG, PPIL1, PPIL3, PPM1A, PPM1B, PPM1G, PPP1CA, PPP1CB, PPP1CC, PPP1R10, PPP1R11, PPP1R12A, PPP1R12C, PPP1R15A, PPP1R15B, PPP1R18, PPP1R1A, PPP1R2, PPP1R21, PPP1R9B, PPP2CA, PPP2R2D, PPP2R3C, PPP2R5E, PPP3CB, PPP3R1, PPP4R1, PPP4R3A, PPP4R3B, PPP6R1, PPT1, PPTC7, PRCP, PRDX1, PREX1, PRF1, PRIM1, PRKAA1, PRKACA, PRKAR2A, PRKCD, PRKCSH, PRKD2, PRKDC, PRMT1, PRMT2, PRNP, PROSER1, PRPF19, PRR14, PRRC2A, PRRG4, PRXL2A, PSAP, PSD3, PSEN1, PSMA4, PSMA7, PSMB3, PSMB8, PSMC3, PSMC6, PSMD11, PSMD12, PSMD14, PSMD2, PSMD5, PSME2, PSME4, PSMF1, PSMG1, PSPH, PSTPIP2, PTGER4, PTGR1, PTGR3, PTMS, PTOV1, PTP4A1, PTPA, PTPN1, PTPN12, PTPN18, PTPN2, PTPRA, PTPRE, PTPRJ, PTTG1IP, PUM2, PURB, PXDC1, PXN, PYCR2, PYGL, QKI, QRICH1, QRSL1, R3HDM4, RAB11FIP1, RAB14, RAB1A, RAB1B, RAB20, RAB22A, RAB24, RAB27A, RAB29, RAB30, RAB31, RAB35, RAB3GAP2, RAB6A, RAB7A, RAB8A, RABAC1, RABGEF1, RABGGTA, RAD18, RAD21, RAD23B, RANBP3, RANGAP1, RAP2A, RARRES1, RARS2, RASA3, RASA4B, RASAL3, RASGRP1, RASSF1, RASSF2, RASSF5, RAVER1, RBBP9, RBCK1, RBL2, RBM12, RBM22, RBM23, RBM27, RBM28, RBM42, RBMS1, RBMS2, RBPJ, RBSN, RC3H2, RCAN1, RCC1L, RCC2, RCSD1, RDX, RECQL, REEP3, REL, RELA, RELB, REPIN1, RETREG3, REXO4, RFC2, RFK, RFLNB, RFTN1, RFX5, RGCC, RGL1, RGS10, RHBDF2, RHNO1, RHOQ, RIC1, RIC8A, RICTOR, RILPL2, RING1, RIOK2, RIOK3, RIPK1, RIT1, RMND5A, RNASE1, RNF10, RNF114, RNF13, RNF135, RNF145, RNF181, RNF187, RNF19A, RNF19B, RNF213, RNF44, RNF7, RNPEPL1, ROCK1, RPA2, RPAP3, RPL13A, RPL15, RPL26, RPL27A, RPL3, RPL36AL, RPL5, RPL8, RPN1, RPN2, RPRD1A, RPS11, RPS14, RPS16, RPS2, RPS23, RPS27, RPS27A, RPS27L, RPS5, RPS6KA1, RPS8, RRAGC, RRAGD, RRAS, RRBP1, RRM2, RRM2B, RRP12, RSF1, RSL1D1, RSL24D1, RSPH3, RSRC2, RTCB, RTF1, RTF2, RTL6, RUNX3, RWDD4, S100A11, SAA2, SAMD1, SAMHD1, SAMSN1, SAP130, SAR1A, SAR1B, SART3, SAV1, SBDS, SBF1, SBF2, SBNO2, SC5D, SCAMP2, SCAMP3, SCAP, SCARF1, SCLT1, SCN1B, SCO1, SCO2, SCOC, SCP2, SCPEP1, SCRIB, SCRN1, SDC3, SDE2, SDF4, SDHA, SDHB, SDHD, SDS, SDSL, SEC11C, SEC16A, SEC23IP, SEC24C, SEC24D, SEC61A1, SEC62, SECISBP2L, SECTM1, SEL1L, SELENOP, SELENOS, SELENOT, SELL, SELPLG, SEMA3A, SEMA3C, SENP7, SEPHS1, SEPHS2, SEPTIN10, SERBP1, SERGEF, SERINC1, SERINC3, SERPINB2, SERPINB6, SERPINB7, SERPINB9, SERPINH1, SESN2, SESN3, SESTD1, SETD3, SETD5, SETX, SF1, SF3A1, SF3A3, SF3B1, SF3B6, SFPQ, SFT2D1, SGPL1, SGPP2, SGSH, SGTA, SH3BGRL3, SH3BP5, SH3GLB1, SH3GLB2, SH3PXD2B, SHARPIN, SHFL, SHISA5, SHOX2, SHPK, SHTN1, SIAH2, SIGIRR, SIGLEC10, SIGLEC14, SIGMAR1, SIL1, SIN3A, SIPA1, SIPA1L2, SIRPA, SIRT6, SKIC3, SKIL, SLA, SLAMF1, SLAMF6, SLBP, SLC11A2, SLC12A6, SLC12A7, SLC15A3, SLC15A4, SLC16A3, SLC16A6, SLC17A5, SLC1A2, SLC1A4, SLC25A1, SLC25A12, SLC25A20, SLC25A24, SLC25A32, SLC25A39, SLC2A1, SLC2A3, SLC2A5, SLC2A6, SLC30A9, SLC31A1, SLC31A2, SLC35A5, SLC35B2, SLC35E2B, SLC35E3, SLC35F6, SLC37A4, SLC38A2, SLC38A7, SLC39A11, SLC39A13, SLC39A7, SLC41A1, SLC43A3, SLC44A2, SLC49A3, SLC49A4, SLC52A2, SLC5A6, SLC6A12, SLC6A6, SLC71A1, SLC71A2, SLC75A1, SLC7A7, SLC8B1, SLC9A1, SLFN11, SLFN13, SLFN5, SLTM, SLU7, SMAD2, SMAD7, SMARCA5, SMARCB1, SMC6, SMG5, SMIM12, SMIM15, SMIM30, SMTNL1, SMU1, SMURF2, SMYD4, SNAP23, SNF8, SNRNP200, SNRNP35, SNRNP40, SNRPD1, SNRPD3, SNU13, SNW1, SNX1, SNX10, SNX16, SNX17, SNX19, SNX20, SNX27, SNX4, SNX5, SNX8, SNX9, SOCS1, SORT1, SP1, SP100, SP140, SP3, SPAG7, SPAG9, SPART, SPATS2L, SPCS3, SPG21, SPHK1, SPI1, SPNS1, SPOP, SPOUT1, SPPL2A, SPPL3, SPRING1, SPRYD7, SPTAN1, SPTBN5, SPTLC1, SPTY2D1, SQSTM1, SRC, SRCAP, SRI, SRP14, SRP68, SRP9, SRPK1, SRPRA, SRSF11, SRSF3, SRSF5, SRXN1, SSBP3, SSR1, SSRP1, SSTR2, SSU72, ST13, ST6GALNAC2, ST8SIA4, STAB1, STAC3, STAP1, STARD4, STARD7, STAT1, STAT2, STAT3, STAT4, STAT5A, STAT5B, STAU1, STIMATE, STK10, STK17A, STK17B, STK24, STK38, STK40, STMP1, STOML1, STRIP2, STRN3, STX11, STX6, STX7, STXBP2, SUCLA2, SULF2, SUMO2, SUMO3, SUPT20H, SUPT5H, SUPT6H, SURF4, SUSD1, SUSD6, SUZ12, SVBP, SYNCRIP, SYPL1, SYT11, SYVN1, TACC1, TADA3, TAF10, TAF11, TAF9, TAGAP, TALDO1, TAOK1, TAOK3, TAP1, TAPT1, TARBP1, TARP, TARS1, TAX1BP1, TBC1D1, TBC1D10A, TBC1D10B, TBC1D17, TBC1D22B, TBC1D23, TBC1D8, TBCC, TBK1, TBL1XR1, TCERG1, TCF4, TCIRG1, TCTN3, TDRD6, TEC, TEFM, TERF2, TEX261, TFB2M, TFCP2, TFDP1, TFDP2, TFG, TFIP11, TFPT, TGFA, TGFB1, TGFBR1, TGIF1, TGM2, THAP3, THAP4, THEMIS2, TIA1, TIAL1, TICAM1, TIFAB, TIMM9, TK1, TK2, TKT, TLE4, TLK1, TLK2, TLN1, TLNRD1, TLR1, TM2D2, TM7SF3, TM9SF1, TM9SF4, TMBIM4, TMBIM6, TMC6, TMCC2, TMED10, TMED2, TMED3, TMED4, TMED5, TMED9, TMEM115, TMEM119, TMEM123, TMEM127, TMEM144, TMEM165, TMEM167A, TMEM167B, TMEM18, TMEM192, TMEM205, TMEM209, TMEM218, TMEM219, TMEM230, TMEM242, TMEM258, TMEM259, TMEM268, TMEM33, TMEM41B, TMEM50B, TMEM59, TMEM60, TMEM87A, TMEM87B, TMEM9, TMF1, TMOD3, TMSB10, TMTC1, TMTC3, TMUB1, TMX1, TMX4, TNFAIP3, TNFAIP6, TNFRSF10A, TNFRSF10B, TNFRSF10D, TNFRSF14, TNFRSF4, TNFSF15, TNFSF8, TNIK, TNIP1, TNIP2, TNK2, TNKS2, TNPO2, TNPO3, TNS3, TOB2, TOMM34, TOMM40, TOMM7, TOMM70, TOP2A, TOP2B, TOP3A, TOPBP1, TOR1A, TOR1B, TOR4A, TOX4, TP53, TP53BP2, TP53I3, TP53INP1, TPD52, TPD52L2, TPGS2, TPM4, TPMT, TPP1, TPST2, TPT1, TRA2A, TRABD, TRAF1, TRAFD1, TRAM1, TRAPPC5, TREX1, TRIM11, TRIM25, TRIM28, TRIM33, TRIM4, TRIM5, TRIM65, TRIP10, TRMO, TRMT1L, TRMT2A, TRPC4AP, TRPM7, TRPT1, TRPV2, TRUB2, TSC22D1, TSLIG1, TSLIG3A, TSPAN3, TSPO, TSR1, TTC1, TTC23, TTC39B, TTF2, TTYH3, TUBA1A, TUBA1C, TUBB, TUBGCP2, TUSC2, TUT7, TWF1, TWF2, TXLNA, TXN, TXN2, TXNDC11, TXNDC15, TXNL1, TYK2, TYROBP, TYW5, U2AF1L4, U2AF2, U2SURP, UBA2, UBA52, UBA6, UBAP2L, UBE2D1, UBE2D2, UBE2G1, UBE2G2, UBE2L3, UBE2M, UBE2N, UBE2R2, UBE2S, UBE2Z, UBP1, UBR1, UBR2, UBR4, UBTF, UBXN4, UFSP2, UGCG, UGP2, UIMC1, ULK2, UNC119, UNC13A, UNC13D, UPB1, UPF2, UQCC2, UQCC4, URGCP, URI1, USB1, USF1, USP10, USP12, USP18, USP19, USP22, USP24, USP33, USP34, USP36, USP45, USP47, USP48, UTP6, UXS1, VAC14, VAMP3, VAMP8, VAT1, VAV2, VAV3, VCF1, VDAC1, VDAC3, VEZF1, VIM, VMP1, VOPP1, VPS18, VPS26C, VPS28, VPS33B, VPS41, VPS4A, VPS53, VPS9D1, VTI1B, WAC, WAPL, WASF2, WASHC1, WASHC4, WBP1, WBP11, WDFY4, WDR26, WDR33, WDR45B, WDR46, WDR48, WDR77, WDR82, WDR91, WHR1, WIPF1, WIZ, WLS, WNT5A, WSB1, WSB2, WTAP, XPC, XPNPEP1, XPO1, XPO5, XPO6, XPO7, XRCC5, XRN1, XTBD1, YAF2, YARS1, YBX1, YBX3, YEATS2, YKT6, YME1L1, YTHDC1, YTHDF3, YWHAB, YWHAE, YWHAQ, YWHAZ, ZACN, ZBED5, ZBTB17, ZBTB22, ZBTB24, ZBTB25, ZBTB7A, ZC3H11A, ZC3H12A, ZC3H13, ZC3H3, ZC3H4, ZDHHC3, ZFAND1, ZFAND2A, ZFAND3, ZFAND6, ZFP36L1, ZFP36L2, ZFR, ZHX1, ZMAT5, ZMIZ1, ZMIZ2, ZMPSTE24, ZMYND15, ZMYND8, ZNF100, ZNF106, ZNF142, ZNF148, ZNF266, ZNF267, ZNF385A, ZNF438, ZNF496, ZNF558, ZNF561, ZNF622, ZNF638, ZNF655, ZNFX1, ZNG1A, ZNG1F, ZNHIT1, ZNRF2, ZP3, ZSWIM7, ZSWIM8, ZUP1, ZYX, ZZEF1

Column: pgen.1008786.s010.xlsx-Sheet1-Gene
Caption: **S6 Table**  Significant differential ASE genes between M0 and M1 macrophage samples that overlap with GWAS loci.Among the 582 significant differential ASE genes, 323 genes overlap with GWAS results (P < 5×10−8) for cardiovascular disease, coronary artery disease and acute coronary syndrome.(XLSX)  Click here for additional data file
Genes (319): AAK1, ABCC4, ABHD16A, ACAA2, ACAP2, ADH5, AGTRAP, AHSA1, AK3, AKT1, ANKFY1, ANKRD10, ANXA5, AP2B1, AP4B1, APP, ARAP1, ARLN, ARSA, ASCC3, ATP2A3, ATR, B3GNT2, B4GALT1, BACH1, BAG6, BAZ1B, BCAT1, BLVRA, BNIP3L, BPNT2, BSG, BTG1, C1RL, C3AR1, CALM3, CANX, CASP8, CBX1, CBX4, CCDC69, CCL2, CCL22, CCL3, CCL4, CCL7, CCND3, CCNL1, CCNYL1, CD164, CD226, CD247, CD44, CD59, CD68, CD69, CELF1, CEP20, CERS2, CHFR, CLU, CMKLR1, CNOT4, COX18, COX7A2, CPT1A, CRBN, CSNK2A1, CTNNB1, CUL2, CXCL10, CYRIA, DAGLB, DAXX, DAZAP2, DCAF12, DCUN1D5, DDX6, DENND1B, DESI1, DHRS3, DMAC1, DOCK8, DPYSL2, DUSP10, DVL2, EGR2, EHBP1L1, EIF2AK1, EIF4E, ELOVL5, EML4, EMP1, EPB41L2, EPC1, ERMP1, ETS2, EVI2A, EVI5, FAM120AOS, FAM177A1, FGFR1, FLCN, FPR3, FRMD4A, FSCN1, G3BP2, GBE1, GBP3, GCN1, GDPD5, GHITM, GLRX, GLUL, GMFB, GNL1, GOLIM4, GOT2, GPNMB, GPR183, GRINA, GSDME, GTF2E2, HAVCR2, HBEGF, HINT1, HLA-DQB2, HMGN4, HSP90B1, HYOU1, IFI30, IL10RB, IL15RA, IL1B, IL1RN, IL2RA, IL7R, INTS13, IPMK, IQGAP1, IRF5, ITGAM, ITGB5, ITPR2, JAK1, JUP, KCTD10, KIDINS220, KPNA3, LACC1, LAPTM5, LATS1, LCP1, LGALS3, LHFPL2, LILRB1, LITAF, LPIN2, LRPAP1, LRPPRC, LYRM2, MAFB, MAN1A1, MAP2K2, MAP3K11, MAP3K14, MAP4, MAPKAP1, MBD2, MBIP, MBNL1, MCL1, MCRIP1, MDM2, MED18, MGAT1, MINDY3, MTF1, MYO1F, MYO1G, NACA, NCF2, NEMP1, NHLRC3, NINJ2, NLRC5, NPC1, NSFL1C, NSMCE1, NT5C3B, NTAN1, NUB1, NUCKS1, NUFIP2, OAS2, OCIAD1, OLR1, ORMDL3, OSTM1, PAPSS2, PARP1, PCSK7, PDHB, PDIA4, PDLIM7, PDXK, PGAP6, PHF21A, PICALM, PIEZO1, PLA2G7, PLAUR, PLEKHA7, PLEKHM2, POLR2A, PPIG, PREX1, PSMG1, PSPH, PTGER4, PTP4A1, PYGL, RAB31, RAB5B, RAB8A, RAD21, RALGDS, RASA3, RASAL3, RBM23, RBMS1, RCAN1, RGS10, RIOK3, RNF145, RNF187, RPL7L1, RPS6KA1, RRM2B, RTL6, SAMHD1, SAMSN1, SCAF11, SCPEP1, SCRIB, SDF4, SECISBP2L, SELL, SEMA3A, SEMA3C, SERINC3, SERP1, SHARPIN, SIGLEC5, SIRAL2, SIRPA, SLC15A4, SLC1A3, SLC25A32, SLC2A5, SLC39A13, SLC44A2, SLC71A2, SLFN11, SMG9, SNF8, SNX20, SON, SPNS1, SPPL3, SRC, STAB1, STIMATE, STK17B, STK24, TARP, TFRC, TGM2, TKT, TLR4, TMED5, TMED9, TMEM131, TMEM33, TMEM87B, TMT1A, TNFRSF10B, TNFRSF4, TNIP1, TNPO3, TNS3, TOB2, TRIM65, TRMO, TRPM7, TRPT1, TSPAN3, TSPO, TUBB, TXN, TXNDC15, UBE3C, UBR1, UBTF, UNC13D, USP4, VDAC2, VPS26A, WDR1, YME1L1, YWHAB, YWHAG, ZBTB24, ZC3H13, ZDHHC3, ZFP36L2, ZNF438, ZNF638, ZNG1A

Column: pgen.1008786.s005.xlsx-Sheet1-Gene
Caption: **S1 Table**  Significant ASE genes in kidney samples.We detected 304 significant ASE genes (FDR adjusted P < 0.05).(XLSX)  Click here for additional data file
Genes (291): ABAT, ABCC6, ABR, ACE, ACOT11, ACSM2A, ACSM2B, ACSM5, ADA2, ADH5, ADI1, ADIRF, AGMAT, AGT, AGTRAP, AGXT, AGXT2, ALB, ALDH1B1, ALDH3A2, ALDH4A1, ALDOB, ALKAL2, ALPK2, AMACR, ANK2, ANPEP, ANXA13, AOX1, APOC3, APOE, APOH, ARL16, ARL3, ARL6IP5, ARSA, ASAH1, ASPG, ASRGL1, ATP1B1, ATP6V0E2, B4GALT1, BHLHE40, BHMT, BRI3, BRK1, C16orf89, C1QBP, C7, CALB1, CAPNS1, CBR1, CD68, CDHR5, CGREF1, CHCHD2, CLCNKA, CLCNKB, CLYBL, CPNE1, CPNE6, CPVL, CR2, CRYZ, CTSB, CTSH, CTXN3, CXCL14, CYP17A1, CYP1B1, CYP24A1, CYP2B6, CYP4A11, CYP4F11, CYP4F2, CYP4F3, CYP4V2, CYSTM1, DAZAP2, DEFB1, DHRS1, DHRS4L2, DHRS7, DLST, DNAJC15, DNASE1, DNMT3L, DPT, ECHDC3, EGF, EHHADH, EIF3F, EIF5A, EMP1, ENPEP, EPHX1, FAHD1, FAM151A, FAM3B, FBP1, FBXO25, FMO4, FN3KRP, FTCD, FXYD4, G6PC1, GAA, GAPDH, GBP3, GC, GCDH, GGACT, GGT6, GNAS, GOT2, GSTA2, GSTM1, GSTM3, GSTM4, GSTP1, HAAO, HAGH, HAVCR2, HHLA2, HIBCH, HLA-DPA1, HLA-DRB1, HLA-DRB5, HSBP1L1, HSD17B12, HSPB7, HSPB8, HTATIP2, HYI, IL17RB, IL4R, INPPL1, ITM2C, KCNJ1, KCNK5, KIAA1191, KL, KLHDC7A, L3HYPDH, LBH, LGMN, LPL, LTF, LYZ, MAF, MFGE8, MGMT, MICU2, MINDY1, MIOX, MMP7, MRO, MRPL19, MRPL42, MRPL43, MT1E, MT1G, MYOM3, MZT2A, NAAA, NAPSA, NDUFA10, NDUFS5, NDUFV2, NECAB2, NKAIN4, NOP10, NOX4, NQO1, NQO2, NTPCR, NTRK2, OAF, OAS1, OCEL1, OGDHL, PAH, PAK1, PARM1, PARVB, PCBD1, PDCD6IP, PDE9A, PDLIM1, PDXDC1, PEPD, PEX6, PGAP3, PGAP6, PHGDH, PHYH, PIGBOS1, PIGR, PIPOX, PLAU, PLCL1, PM20D1, PON2, PPIL3, PRODH, PROS1, PRUNE2, PRXL2A, PTGR1, PTTG1IP, PVALB, PYGB, RAPGEF3, RGS3, RHBG, RMND1, RNF212B, RNH1, RPS2, RPSA, RRBP1, RRP7A, SAMD11, SCD5, SCRN2, SDC1, SERPINA1, SERPINA4, SERPINA6, SERPINF1, SERPINF2, SH3YL1, SHLD2, SIGIRR, SLC12A3, SLC16A9, SLC17A1, SLC17A3, SLC22A12, SLC26A9, SLC2A5, SLC44A3, SLC51A, SLC5A10, SLC5A12, SLC67A1, SLC6A18, SLC6A19, SLC7A9, SLC9A4, SMIM24, SMO, SOD3, SORD, SOWAHC, SPARC, SPARCL1, SPPL2B, SPSB1, SRP14, ST3GAL1, ST3GAL6, SULT1A1, SYT13, TAPBPL, TDP2, TEX264, TGOLN2, THBS1, THNSL2, TMED6, TMEM176A, TMEM176B, TMEM177, TMEM213, TMT1B, TRIM6, TRIP10, TTC38, TTYH3, TUBA1B, UBC, UGT3A1, UQCRFS1, WDR18, WDR72, WLS, ZC3H3, ZDHHC17, ZFAT, ZNG1A
